Paper: PMC7256565
Source: Rummagene, which extracts columns of genes from supplementary tables. Genes are given as human symbols even where the study used another organism, and not in the table's order.

Column: 978-3-030-49186-4_Chapter_36.nxml--Unnamed_0
Caption: Company dataset extracted by the Pam algorithm are depicted in Table 3 and Table **4**  The clustering centroids using the E-shop dataset from the web-crawler using PamC1C2C3C4C5C6
Genes (5): C2, C3, C4A, C5, C6
